Source: Rummagene, which extracts columns of genes from supplementary tables. Genes are given as human symbols even where the study used another organism, and not in the table's order.

Genes (10): PDHA1, FDX1, MTF1, LIPT1, GLS, DLAT, PDHB, DLD, CDKN2A, LIAS
Column: 40364_2022_446_MOESM2_ESM.xlsx-Table_S2-Table_S2_Pearson_correlation_between_CuAGs_expressions_and_immune_scores_in_pan-cancer; 40364_2022_446_MOESM2_ESM.xlsx-Table_S3-Table_S3_Pearson_correlation_between_CuAGs_expressions_and_stromal_scores_in_pan-cancer; 40364_2022_446_MOESM2_ESM.xlsx-Table_S4-Table_S4_Pearson_correlation_between_CuAGs_expressions_and_TMB_in_pan-cancer; 40364_2022_446_MOESM2_ESM.xlsx-Table_S5-Table_S5_Pearson_correlation_between_CuAGs_expressions_and_MSI_in_pan-cancer
Caption: overall somatic mutational frequency of the 10 CuAGs was at a moderate level (8.0%, 6**2**)  Additional file 2: Table S1. Prognostic value of CuAGs in pan-cancer. Table S2. Pearson correlation between CuAGs expressions and immune scores in pan-cancer. Table S3. Pearson correlation between CuAGs expressions and stromal scores in pan-cancer. Table S4. Pearson correlation between CuAGs expressions and TMB in pan-cancer. Table S5. Pearson correlation between CuAGs expressions and MSI in pan-cancer. Table S6. An ultimate cancer classification system based on distinct regulatory patterns of CuAGs. Table S7. The gene lists used for marking DNA repairing-related pathways. Table S8. The gene lists used for marking TME-related cells. Table S9. The gene lists used for marking TME-related pathways

Genes (6): BLM, PARP2, CCNH, ALKBH2, EXO1, DNA2
Column: 40364_2022_446_MOESM2_ESM.xlsx-Table_S7-Unnamed_1

Genes (7): LIG1, BRCA2, FEN1, PARP3, ALKBH3, ATR, CDK7
Column: 40364_2022_446_MOESM2_ESM.xlsx-Table_S7-Unnamed_2

Genes (7): LIG1, CETN2, POLD3, APEX1, MLH1, EME1, ATRIP
Column: 40364_2022_446_MOESM2_ESM.xlsx-Table_S7-Unnamed_3

Genes (7): MRE11, CUL4A, PARP1, MCM2, APEX2, MLH3, BLM
Column: 40364_2022_446_MOESM2_ESM.xlsx-Table_S7-Unnamed_4

Genes (7): MCM3, BRCA1, CUL4B, MSH2, PARP4, APLF, MUS81
Column: 40364_2022_446_MOESM2_ESM.xlsx-Table_S7-Unnamed_5

Genes (7): ATM, MCM4, NBN, MSH3, FEN1, BRCA2, DDB1
Column: 40364_2022_446_MOESM2_ESM.xlsx-Table_S7-Unnamed_6

Genes (7): POLD1, DDB2, MCM5, SMUG1, BRIP1, ATR, MSH6
Column: 40364_2022_446_MOESM2_ESM.xlsx-Table_S7-Unnamed_7

Genes (7): PCNA, ERCC1, ATRIP, MCM6, POLD2, FAAP100, NEIL2
Column: 40364_2022_446_MOESM2_ESM.xlsx-Table_S7-Unnamed_8

Genes (7): MCM7, POLD3, PMS2, APEX2, FAAP24, ERCC2, BLM
Column: 40364_2022_446_MOESM2_ESM.xlsx-Table_S7-Unnamed_9

Genes (7): POLD4, ERCC3, PCNA, EME1, BRCA1, POLD1, POLL
Column: 40364_2022_446_MOESM2_ESM.xlsx-Table_S7-Unnamed_10

Genes (7): ERCC4, BRCA2, POLD2, HMGB1, RAD50, POLA1, EME2
Column: 40364_2022_446_MOESM2_ESM.xlsx-Table_S7-Unnamed_11

Genes (7): RAD51, ERCC5, APEX1, ERCC1, POLA2, POLD3, BRIP1
Column: 40364_2022_446_MOESM2_ESM.xlsx-Table_S7-Unnamed_12

Genes (7): ERCC4, LIG1, RAD51B, CCNH, POLD4, POLD1, ERCC6
Column: 40364_2022_446_MOESM2_ESM.xlsx-Table_S7-Unnamed_13

Genes (7): RFC1, FAN1, RAD51C, ERCC8, LIG3, CDK7, POLD2
Column: 40364_2022_446_MOESM2_ESM.xlsx-Table_S7-Unnamed_14

Genes (7): CETN2, RFC2, MPG, RAD51D, FANCA, GTF2H1, POLD3
Column: 40364_2022_446_MOESM2_ESM.xlsx-Table_S7-Unnamed_15

Genes (7): FANCB, MUTYH, RFC3, GTF2H2, CHAF1A, POLD4, RAD52
Column: 40364_2022_446_MOESM2_ESM.xlsx-Table_S7-Unnamed_16

Genes (7): RFC4, CHEK1, POLE, FANCC, RAD54B, NTHL1, GTF2H3
Column: 40364_2022_446_MOESM2_ESM.xlsx-Table_S7-Unnamed_17

Genes (7): OGG1, FANCD2, CHEK2, RFC5, RAD54L, GTF2H4, POLE2
Column: 40364_2022_446_MOESM2_ESM.xlsx-Table_S7-Unnamed_18

Genes (6): POLE3, RPA1, PCNA, CLK2, FANCE, GTF2H5
Column: 40364_2022_446_MOESM2_ESM.xlsx-Table_S7-Unnamed_19

Genes (6): POLE3, DCLRE1C, FANCF, POLE4, RPA2, LIG1
Column: 40364_2022_446_MOESM2_ESM.xlsx-Table_S7-Unnamed_20

Genes (6): PRIM1, DDB1, RPA3, MNAT1, FANCG, POLB
Column: 40364_2022_446_MOESM2_ESM.xlsx-Table_S7-Unnamed_21

Genes (6): DDB2, PRIM2, POLD1, RPA4, FANCI, PCNA
Column: 40364_2022_446_MOESM2_ESM.xlsx-Table_S7-Unnamed_22

Genes (6): DUT, SSBP1, POLD2, RFC1, POLD1, FANCL
Column: 40364_2022_446_MOESM2_ESM.xlsx-Table_S7-Unnamed_23

Genes (6): FANCM, POLE, RFC2, ENDOV, POLD2, SSBP1
Column: 40364_2022_446_MOESM2_ESM.xlsx-Table_S7-Unnamed_24

Genes (6): RFC3, ERCC1, POLD3, HES1, POLE2, TOP3A
Column: 40364_2022_446_MOESM2_ESM.xlsx-Table_S7-Unnamed_25

Genes (6): POLD4, NEIL3, MLH1, RFC4, ERCC2, TOP3B
Column: 40364_2022_446_MOESM2_ESM.xlsx-Table_S7-Unnamed_26

Genes (6): ERCC3, POLE, MUS81, RFC5, XRCC2, POLE4
Column: 40364_2022_446_MOESM2_ESM.xlsx-Table_S7-Unnamed_27

Genes (6): XRCC3, ERCC4, POLE2, PALB2, POLD4, RNASEH1
Column: 40364_2022_446_MOESM2_ESM.xlsx-Table_S7-Unnamed_28

Genes (5): RNASEH2A, PMS2, UNG, ERCC5, POLE3
Column: 40364_2022_446_MOESM2_ESM.xlsx-Table_S7-Unnamed_29

Genes (5): POLH, RNASEH2B, POLE4, XRCC1, ERCC6
Column: 40364_2022_446_MOESM2_ESM.xlsx-Table_S7-Unnamed_30

Genes (5): ERCC8, NEIL1, POLI, RNASEH2C, RAD23A
Column: 40364_2022_446_MOESM2_ESM.xlsx-Table_S7-Unnamed_31

Genes (5): RAD23B, MBD4, RPA1, POLK, FAN1
Column: 40364_2022_446_MOESM2_ESM.xlsx-Table_S7-Unnamed_32

Genes (29): AIF1, ADRM1, ABCD1, CD22, CD70, CREB5, GIPR, CBX6, AIM2, ACADM, CD200, ABCG2, ADAM28, BSG, CD151, CCR2, AKT3, ASGR2, ADAMTS3, IL17A, BTN2A2, CYP27A1, ASB2, CD34, ACP5, B3GAT1, ABAT, ACTA2, CCL3L1
Column: 40364_2022_446_MOESM2_ESM.xlsx-Table_S8-Unnamed_1

Genes (30): SMCO4, CDA, AHSA1, CYBB, CDCP1, DSG3, CD44, CD101, CCL1, CPA3, CD151, CD34, CD14, CFP, CD72, BIRC3, AHCYL1, AQP9, C1QC, AXL, CD180, IL17RA, CSRP2, DDX55, CDK5R1, ALPG, DAB2, ALCAM, TBX21, CDH5
Column: 40364_2022_446_MOESM2_ESM.xlsx-Table_S8-Unnamed_2

Genes (31): CHST15, CD226, C2CD4A, CD34, PDCD1, BRIP1, DAPK1, BMI1, CD109, IRAG2, DYRK2, CGA, ALDH1A2, CD79B, BTN3A2, C5orf15, CD44, C1GALT1C1, CD2, ICAM1, NIBAN3, DDX17, CMA1, CCL14, ADAM8, ASGR1, CLEC5A, CDH2, CAPG, KRT14, BST2
Column: 40364_2022_446_MOESM2_ESM.xlsx-Table_S8-Unnamed_3

Genes (31): CSPG4, AHCYL2, CD86, CCT6B, BLK, DLC1, FOSB, ALDH3A2, CDH2, S100A12, CCL3L3, C1orf54, CCL20, FOXP3, KRT5, CDHR1, CD47, CNPY3, HIGD1A, CASP3, CCL23, CD1D, PLVAP, RPL37A, BCL6, CGB1, CD84, FCRL1, DLK1, C2CD4B, CTSG
Column: 40364_2022_446_MOESM2_ESM.xlsx-Table_S8-Unnamed_4

Genes (29): CD37, ALCAM, CNPY4, CARD8, CRTAM, FN1, CCL26, ARHGAP15, CD81, IDH3A, DCAF12, ENG, CXCR4, CD34, ITGA4, UPK3A, CA2, FCRL3, RRP12, ALDH9A1, APOBEC3A, CCL4, CD200, CD9, DNAJC12, NOTCH3, CD207, CD19, CGB2
Column: 40364_2022_446_MOESM2_ESM.xlsx-Table_S8-Unnamed_5

Genes (30): CGB3, CASP5, CD44, CCL5, CD300LB, DYNLL1, TP63, L1CAM, CD302, AKR7A3, CPM, DUSP6, MCAM, MS4A1, B3GALNT1, CD83, CSF2RA, ITGA5, FCGR2A, DRC2, GP1BA, FCRL5, CCL18, ACTG1, ALOX15, CREB1, CD3D, IL3RA, COL11A1, GPR183
Column: 40364_2022_446_MOESM2_ESM.xlsx-Table_S8-Unnamed_6

Genes (29): CRTC2, FCN1, CNR1, TNFRSF17, BBS12, CD84, ENG, FCGR2B, ATP5F1B, CCNB1, CD209, CD9, CD3E, NR4A3, GP9, GPR137B, GPRC5C, PDGFRA, FCRLA, ANXA5, MMP25, LIPA, GNAI1, CTSZ, AMT, MAGED1, CGB5, MMP2, CEACAM3
Column: 40364_2022_446_MOESM2_ESM.xlsx-Table_S8-Unnamed_7

Genes (27): IL17C, CD33, FTL, GRIN1, BST1, LRP1, ATP6V1B2, HAL, CD3G, CCR7, CGB7, ATP5MG, LAMP3, DCLK1, ST3GAL6, NUCB2, FGF2, IL1R1, ARL1, CXCL1, CNR2, CRTC3, HDAC9, FCGR3A, S100A4, ITGA2B, PDGFRB
Column: 40364_2022_446_MOESM2_ESM.xlsx-Table_S8-Unnamed_8

Genes (29): ITGB1, CFL1, DEPDC5, ATP6V1A, EIF1, DLK1, CD36, CGB8, HSPA6, ATIC, NRP2, IL17F, GPR18, SNAI2, OFD1, GNG7, HLA-E, CD69, CYTH1, PECAM1, LRRC42, ITGA6, HLA-DQA1, DUSP2, INKA2, CD151, HDGFL2, CSF2, FERMT3
Column: 40364_2022_446_MOESM2_ESM.xlsx-Table_S8-Unnamed_9

Genes (28): HVCN1, EIF4A1, ITGA9, FFAR2, ENG, KRT86, THY1, DAZAP2, KLRC1, CEBPA, MARCO, CD47, PORCN, ITGAV, MME, ESCO2, BCL2L1, CDK5, GPSM3, DAXX, CD8A, PTPRC, MICAL3, IL17RC, OSBPL1A, PDE6C, OGT, ATP5F1A
Column: 40364_2022_446_MOESM2_ESM.xlsx-Table_S8-Unnamed_10

Genes (28): EPCAM, PSMC4, PDIA4, DGKH, MAK, MLST8, SPIB, TNC, IL17RE, ETS1, C1QB, IL18BP, ADA2, CETN3, FUT4, CD48, IL10RB, CTBS, NT5E, ITGB3, PDE4B, PKD2L2, FPR1, RNASE3, RUBCN, MMP12, THY1, CAPZA1
Column: 40364_2022_446_MOESM2_ESM.xlsx-Table_S8-Unnamed_11

Genes (26): GPR65, ELMOD3, EXO1, PDGFRA, FPR2, PHLDA1, HLA-A, CLEC10A, MNDA, S100A4, CSE1L, DLL4, UPP1, SNURF, IL4R, KLRF1, LAMP2, ICAM2, HLA-DOB, SERTAD2, CD52, NCF1, CXCR1, LILRA5, TWIST1, IL23A
Column: 40364_2022_446_MOESM2_ESM.xlsx-Table_S8-Unnamed_12

Genes (25): IL32, CLEC4A, SPCS3, ILDR1, SIGLEC8, HIVEP2, STEAP4, ENTPD5, DPYD, FRAT2, SIRPA, HLA-B, LRRC32, ITGAL, RDX, VIM, PDGFRB, MRC1, IL5RA, EXOC6, CD53, GEMIN6, LGALS1, PLA2G4A, IL21R
Column: 40364_2022_446_MOESM2_ESM.xlsx-Table_S8-Unnamed_13

Genes (27): ERBB3, LAMP2, P2RY14, MARCKSL1, IARS1, PECAM1, METTL21A, ITGAM, MS4A6A, KIR2DS1, TMED2, CD59, CSF1R, RRAGD, MAPK7, PTPRC, GNLY, SLC6A4, GPR27, PNOC, LONRF3, CCNA1, HLA-C, P2RY10, RAB27B, MGAM, WNT5A
Column: 40364_2022_446_MOESM2_ESM.xlsx-Table_S8-Unnamed_14

Genes (27): ITGB1, PARVG, ENG, SP100, F11R, GPT2, DACH1, RBMS3, THY1, CD6, C5AR2, SELP, TACSTD2, SH2D6, LILRB5, PELO, ZEB1, ITK, CTSS, PTGS2, FCRL2, CEACAM8, TOGARAM2, KIR2DS2, MBP, BTNL8, KLHL7
Column: 40364_2022_446_MOESM2_ESM.xlsx-Table_S8-Unnamed_15

Genes (25): KDR, DAPK2, EGR3, VIM, GZMA, RNASE2, NOS2, ZEB2, KIR2DS5, CXCR2, PLEK, TNIP2, MMP15, SYNM, RNF125, CLIC2, CD68, KIF11, BACH2, PSAP, INPP5F, KLRG1, TXNIP, FCAR, KRT80
Column: 40364_2022_446_MOESM2_ESM.xlsx-Table_S8-Unnamed_16

Genes (23): CR2, PTGER2, TMPRSS3, DPP4, LAMC1, CYRIA, PNPLA6, HSPA4, MS4A2, CD7, COX7A2L, ABCA1, GZMH, STAP1, RAB38, KIT, ADGRE3, TNFRSF10C, KNTC1, IGF1, PRSS23, SRA1, PILRA
Column: 40364_2022_446_MOESM2_ESM.xlsx-Table_S8-Unnamed_17

Genes (20): LCORL, NUF2, ITGA2B, TCL1A, ABCB1, HSPB6, GZMK, GATA3, TNFRSF6B, KRT15, CD96, FASLG, PTGIR, BASP1, CREB3L4, TMBIM6, PTGES2, LRRC32, PLAU, TAGAP
Column: 40364_2022_446_MOESM2_ESM.xlsx-Table_S8-Unnamed_18

Genes (20): IL2RB, KRT19, ZCCHC2, PRC1, S100A8, MC5R, BIRC5, ADAMTS12, CSF1, AKNA, ISM2, TREM1, ST8SIA4, CSF3R, FCGR1A, LMNB1, IGSF6, CFHR3, GABARAP, PQBP1
Column: 40364_2022_446_MOESM2_ESM.xlsx-Table_S8-Unnamed_19

Genes (18): LCK, MICA, CDC25C, TEX264, ANK1, ARHGAP25, GPX1, ITIH2, CHRM3, CSNK2A2, SLC18A2, S100A9, TREML1, LGR5, PSAT1, FN1, HK3, STAB1
Column: 40364_2022_446_MOESM2_ESM.xlsx-Table_S8-Unnamed_20

Genes (17): RHOA, CLEC7A, MPZL1, FSTL1, MPL, KDM4C, CSTA, CDC7, NCAM1, MCAM, RGS1, AMPD2, IKZF1, VNN1, ANKRD22, KRT23, CCL21
Column: 40364_2022_446_MOESM2_ESM.xlsx-Table_S8-Unnamed_21

Genes (16): B3GALT2, CSTB, FABP1, KIR2DS4, FUCA1, CLTB, SLC25A37, CD27, COL23A1, NCR2, PROK2, NKG7, CENPF, FES, MSI1, RTKN2
Column: 40364_2022_446_MOESM2_ESM.xlsx-Table_S8-Unnamed_22

Genes (16): COL4A4, RALB, TNFSF14, NPL, GBP3, KIRREL3, CD38, FABP5, CTPS1, NANOG, CXCR6, SAMSN1, C1orf162, CAMTA1, PIK3IP1, NRP1
Column: 40364_2022_446_MOESM2_ESM.xlsx-Table_S8-Unnamed_23

Genes (15): CCR9, SELL, PTRH2, CTSD, PDCD1LG2, GLS2, DHFR, NES, FZD2, SDCBP, RETNLB, FADD, COL5A3, CLEC17A, TREML4
Column: 40364_2022_446_MOESM2_ESM.xlsx-Table_S8-Unnamed_24

Genes (15): PDCD6, RNF141, VNN2, NFATC2IP, GRB2, CD40, CLEC9A, MFAP3L, TIMM13, EVI5, FST, DAB1, TRAT1, GASK1B, NGFR
Column: 40364_2022_446_MOESM2_ESM.xlsx-Table_S8-Unnamed_25

Genes (13): MINPP1, NT5E, DLEU7, ZAP70, SEC14L1, MICB, HNMT, GSTA4, PTGDR2, GATA2, LST1, PRDX1, XPO6
Column: 40364_2022_446_MOESM2_ESM.xlsx-Table_S8-Unnamed_26

Genes (12): GMPR, PECAM1, MSRB1, IFT80, RPS24, RAE1, DOC2B, KIR2DL1, HELLS, SLC15A3, CLEC4C, BCL2
Column: 40364_2022_446_MOESM2_ESM.xlsx-Table_S8-Unnamed_27

Genes (11): TNFAIP2, KIR2DL3, CDC5L, EMP1, RPS7, IL26, PROM1, RAET1E, CD4, HDC, EMP3
Column: 40364_2022_446_MOESM2_ESM.xlsx-Table_S8-Unnamed_28

Genes (11): RPS9, SIGLEC7, NME8, CD300LF, HEY1, LAIR2, FGF18, KIR3DL1, PTPRC, F12, UBD
Column: 40364_2022_446_MOESM2_ESM.xlsx-Table_S8-Unnamed_29

Genes (10): ABTB1, SIGLEC9, HOXA1, KIR3DL2, FRMD4A, FURIN, ACTR3, DBNL, SALL4, FUT5
Column: 40364_2022_446_MOESM2_ESM.xlsx-Table_S8-Unnamed_30

Genes (10): CRYBB1, TYRO3, HS2ST1, SOX2, RAB1A, FZR1, CCL13, GAB3, KLHL21, NCR1
Column: 40364_2022_446_MOESM2_ESM.xlsx-Table_S8-Unnamed_31

Genes (8): SLA, PHRF1, CHST12, THY1, HS3ST1, FOSL1, GATM, HRH1
Column: 40364_2022_446_MOESM2_ESM.xlsx-Table_S8-Unnamed_32

Genes (8): CLIC3, WNT5B, TSLP, GFPT2, HLA-DQA2, BCL11B, IGFBP5, TP63
Column: 40364_2022_446_MOESM2_ESM.xlsx-Table_S8-Unnamed_33

Genes (7): SLC7A7, KANK2, IVNS1ABP, GPR25, VIM, CDH3, SIGLEC5
Column: 40364_2022_446_MOESM2_ESM.xlsx-Table_S8-Unnamed_34

Genes (6): SPP1, LDB3, KIR2DL2, SLAMF9, MYL6B, GREM2
Column: 40364_2022_446_MOESM2_ESM.xlsx-Table_S8-Unnamed_35

Genes (9): ACTA2, CD8A, CD274, AXL, CLDN3, B2M, FOXF1, CDH5, EFNB3
Column: 40364_2022_446_MOESM2_ESM.xlsx-Table_S9-Unnamed_1

Genes (9): ACTG2, CXCL10, HLA-A, CTLA4, MYC, CLDN7, FAP, SOX17, GATA6
Column: 40364_2022_446_MOESM2_ESM.xlsx-Table_S9-Unnamed_2

Genes (9): SOX9, SOX18, TCF12, HAVCR2, CXCL9, CLDN4, ADAM12, HLA-B, LOXL2
Column: 40364_2022_446_MOESM2_ESM.xlsx-Table_S9-Unnamed_3

Genes (9): ADAM19, CDH1, TWIST1, LAG3, ROR2, GZMA, TEK, VEGFA, HLA-C
Column: 40364_2022_446_MOESM2_ESM.xlsx-Table_S9-Unnamed_4

Genes (7): PDCD1, VIM, TAGLN, TAP1, ZEB1, CNN1, GZMB
Column: 40364_2022_446_MOESM2_ESM.xlsx-Table_S9-Unnamed_5

Genes (7): COL4A1, IFNG, TAP2, PDCD1LG2, TWIST1, ZEB2, TWIST2
Column: 40364_2022_446_MOESM2_ESM.xlsx-Table_S9-Unnamed_6

Genes (5): PRF1, ZEB1, WNT5A, CCN2, TIGIT
Column: 40364_2022_446_MOESM2_ESM.xlsx-Table_S9-Unnamed_7

Paper: PMC9887831
